Paper: PMC5342153
Gene lists read by software from the paper's tables and supplementary files (Rummagene). Names were converted to human gene symbols, whatever the organism studied; row order is not kept.

Column: oncotarget-07-72184-s002.docx-0-Stroma
Caption: between the presence of CD66b+ cells and prognostic markers previously studied in this cohort. **Supplementary Table S1**
Genes (36): IGFBP2, CSF1, CD34, PTEN, FLT4, CD68, CD4, SLC16A7, PDGFA, CD8A, PDGFC, NCAM1, MMP9, SDC1, KDR, FLT1, CXCR6, PDGFD, MMP2, VEGFD, DLL4, FOXO1, FOXP3, PTGS2, HIF1A, PECAM1, CA9, FGFR1, IGF1, CXCL16, COL4A3, CD1A, CSF1R, KIT, FGF2, PTPRC
